Source: Rummagene, which extracts columns of genes from supplementary tables. Genes are given as human symbols even where the study used another organism, and not in the table's order.

Genes (180): RPS4Y1, CALM2, PNPT1, SNX18, TPP2, KMT2E, FAM133B, ATG10, DOP1A, PIGP, CACYBP, PWP1, PSMC1, DRAP1, CLIC2, RABL6, AGAP2, SYAP1, CALML4, PIGG, RPGR, SNX14, PLCL2, AMPD2, PITHD1, VCL, ATG14, P2RY1, H2AC6, USP1, PDXK, FPR1, DDX46, HEATR5A, NXT1, NR4A1, HBB, PTMA, ALG6, LGALS2, WDR43, ZFP36, STK38L, SERPINB1, AKR1B1, KLF6, RNASE2, CSGALNACT2, UHRF2, ZMAT2, GRPEL1, SEC22B, THAP5, TRAK1, FRMD8, TMEM9, SLFN5, TERF2IP, CDK12, ARHGAP19, ARHGAP15, CWF19L2, RRP15, P2RX4, BCAS3, COPA, SDF2L1, NOL4L, CMPK2, RANBP9, SMAP1, RPP21, CHLSN, MIS18A, ARIH2, STRN3, HNRNPU, OGDH, DESI1, ZCCHC3, BIRC3, TBC1D4, IFT57, RAF1, ZDHHC7, REV3L, IFI27, EIF1AY, RCC1, S100A10, PELI2, SPATS2L, NT5C3B, BPTF, ABHD17B, ATF6, ZNF350, GCA, CD46, SZRD1, FBXO30, FGL2, MDM2, CCL4L2, PPP4C, HEATR1, TFE3, MRPL27, BACH2, GOLGB1, CCT4, CMTM2, CCSAP, FAN1, CCNG2, CDKN1C, TOMM20, FAM32A, IGSF6, MAN1A1, ACO1, SULF2, HCST, RNF113A, KBTBD2, SBNO1, TMBIM4, TIFA, DDX3Y, STT3A, BABAM2, GATAD2A, TNFRSF1B, MAPK6, GMFG, TNRC6B, APOL2, AMD1, NEK4, BATF3, WBP1L, USP48, SIRT1, CLK3, LTA4H, KLHDC10, TDG, MBNL1, TES, RIDA, LHPP, PPP2CB, YBX1, MT-ATP8, SLK, NUP37, LTB4R, SLC30A9, WWP2, METAP1, GUK1, HMGN5, RRP7A, ZCCHC2, DBI, DCUN1D4, RNMT, PCIF1, RHOB, RPS27L, RFX2, LARP7, SPN, MT1E, IER5, CEP89, CLC, BZW2, ZMIZ1, PALLD
Column: Table6.xlsx-monocytes_DESeq2-Unnamed_12

Genes (213): RNASEL, EIF2AK4, TCERG1, CYLD, ERAP2, CXCR2, CALHM2, ZUP1, RNASEH1, NUP210, OPA1, LMNB1, BASP1, CIAPIN1, TENT5A, RPP21, PIGBOS1, RNASET2, ANXA3, ST3GAL2, DNAJC17, NDUFB1, ACSL5, CDKN1A, YBX1, CAMTA1, CCDC7, SULF2, CCDC6, WTAP, ATXN3, PI3, IFI44L, PTAFR, JCHAIN, XRCC6, MCL1, EIF5, RNF8, CYSLTR2, STK3, COA7, OMA1, AKT3, TNF, CCPG1, SEPTIN7, SNRPF, FUNDC2, VPS72, SORL1, FNBP4, MOB1B, STK38L, RGS10, MFHAS1, EMP3, IPCEF1, CHAF1A, CCR2, BLTP1, DBT, PRF1, SGPP1, RETN, CAVIN2, PAK1IP1, RBM34, PHKA2, TXNDC16, EIF2AK2, PUM1, ARL3, GZF1, TIFA, TMC8, TEX261, SIGLEC5, CNOT11, CLU, CLMN, ZNF12, EZR, VNN2, IFI27, TNFRSF14, ATIC, SRRT, OTULINL, HAUS8, DDX41, TET3, CD2BP2, NME6, RASAL3, KRI1, MSN, RAP1B, STAT1, DSC2, SPATA13, FBXO48, NDUFS5, DNASE2, SND1, LDHB, METTL14, FBXO30, GBP4, ABR, SCO1, UEVLD, HLA-B, ILF3, HLA-F, EVI2A, CLIC2, PARP14, DIAPH1, HSP90AB1, KDM5A, COX18, OPN3, NOP56, TCEAL1, ZNF655, GIMAP7, MSL1, NDUFAF5, PLPBP, HDIP1, MGAM, OSBPL9, BCL2L11, IRF7, FCER1A, SIPA1L1, CREB3, SZRD1, MAP3K13, PLBD1, LAP3, CHD1, RHOQ, RAB22A, CXCR1, APOL3, SLPI, INSIG1, MAN1A2, MINDY2, CDC42SE1, NCOA3, JADE1, GCNT1, DOCK2, TAF9, GAR1, GABPA, STX11, WDR37, TES, PSAP, RPS19BP1, PAICS, TMEM123, PIK3C2A, EXOSC10, ATP5PF, C6orf62, SAMD8, AQR, USP25, CAMSAP1, GADD45B, RWDD1, NAAA, KBTBD2, TRAM1, TUBB1, WASHC2A, IER5, ATP2B1, CNST, CCT6A, URI1, SEC22B, C1QA, ITGAX, TMEM80, SPRED1, AQP9, LIMD2, SPG11, HP, WDR49, INTS6L, TPP2, NIBAN1, PTPN12, DAD1, CXCL2, ALPL, SYT11, CHPT1, RHBDF2, ARIH2, SF3B5, HIF1A, TSPAN14, HES1, RNF2, WARS1
Column: Table6.xlsx-monocytes_DESeq2-Unnamed_16

Genes (240): RPS14, C5AR1, EFCAB14, PPHLN1, RPL15, RPF2, MAD2L2, LONP2, CHIC2, NSF, CCR1, PNKP, SETD3, CEBPB, DDX3Y, THAP5, MYL6, CASP6, CHFR, LILRB1, LIPA, ZNF557, PSENEN, SUSD1, TMEM161B, ZNF487, THEM4, RPL35, EIF1AY, S100A13, BZW2, NKAPD1, MS4A6A, ABCD4, PFDN5, MTAP, CYB5A, RPLP2, HPRT1, CMTM2, TYROBP, DSE, UBP1, NT5C3B, ZBTB14, APOBEC3A, IER5, CALM1, CPD, NBPF14, RPL31, POLR2C, CFD, PLA2G7, CXCR4, METTL5, RPL13, BRK1, CSGALNACT2, EP300, RPS6, RGS18, COA7, CRIP1, CHI3L1, RPS11, HMOX1, FAN1, OSER1, RPL10, FBP1, RNF7, CNPY2, ATF3, MRPL36, NDUFS7, RRP36, LSP1, RPL36AL, UBB, RPL19, NFE2L1, ARLN, MYOM2, GADD45GIP1, ARRDC3, IL5RA, RPS23, TIPE2, IL13RA1, DYNLT2B, CCL4, CHMP5, USP1, TMEM128, RPL32, GRN, RPL23, MXD3, TMBIM6, RPLP1, SNRPN, HPS5, UQCC3, MAFB, CLC, LCK, CWC15, LST1, DIAPH1, RAD18, PMAIP1, CPT1A, RPL10A, ATOSB, MTDH, GMFG, HLA-DRB1, ADRB2, LTB, ANAPC15, SIKE1, PEBP1, TIMM10, CMTR2, RPS3, XTBD1, NUP88, JAK1, BAD, WDTC1, ATXN3, FABP4, RPL13A, RPS16, NOL12, NOPCHAP1, PURA, HCAR2, CDKN1C, GRIPAP1, PTPRE, DGAT2, CGAS, RHOG, RPS4Y1, NDUFB2, RPS8, GNLY, CCL3L3, APOL6, CREBZF, IGF2BP3, GSN, CD52, ZNF688, PRF1, KRCC1, ECPAS, SDHAF3, BCL7B, INVS, RPS19, GRHPR, GBP3, GUK1, LTA4H, DOK2, TMEM219, MT-ATP8, BOD1, RPS5, RPS20, REPS2, PIGN, LRR1, NBPF15, ISG20, NOL9, HMGA1, CCDC167, RPL21, SH2D1B, CYBA, SLPI, PKM, ANXA6, CD86, CYSLTR2, METTL22, ARL1, ATP5PB, LAMTOR5, MEA1, FAM91A1, HES1, OTUD1, UBC, CXorf38, DESI1, UBA52, P2RY10, HSP90AA1, ORM1, NME1, RABGAP1L, NICOL1, CD3E, SMC5, RAB8B, TNFRSF10C, CSF3R, ARL5A, RPS27A, CEBPZ, FTL, CNDP2, ZNF689, S100A4, ISCA1, CCDC12, SGPP1, TRAPPC13, CMSS1, SOD1, RPL27A, APOC1, VMO1, FGD4, EPRS1, SUCLG2, SLC11A1, ADISSP, RPL18, SIRAL2, DMAC1, RPS18, NR4A1, ZNF148, YWHAB
Column: Table6.xlsx-monocytes_DESeq2-Unnamed_20

Genes (621): RPLP2, TNFRSF1A, ARFIP1, UQCRB, DHRS7, RPS27, ZPR1, RPS7, RNF213, CCDC69, VCPIP1, RPL38, SYAP1, IRF2, TUT7, RNPC3, C11orf58, ARPC5, HSD17B11, LSM5, MRPS35, HSPA6, GBP4, TMEM179B, ISG20, SNRPD2, ATP5MC3, DEFA3, GPX4, AIP, LPCAT2, EVI2B, HNRNPR, ZNF438, CMC1, STAT1, SIRPB2, EIF3E, ATMIN, APOL6, CRIP1, NCALD, FYB1, STX11, ETS1, RIPK2, IFIH1, RPL7A, IRF7, BIN2, MCU, TIAL1, IFI27, VAMP8, DDX60L, MT-ND2, CDCA7L, SELL, COXFA4, SNRPD1, OLA1, SUPT20H, RPS23, RPL41, CD300A, SNRPB2, DAZAP1, LRRK2, SLC25A6, RAB24, FRMD3, SP140, PRRG4, CAMP, RPS14, RPL32, BCL2, RPS3, FAM162A, FCGR3B, DCAF16, RORA, RPL13A, TRIM21, TEP1, LLPH, PPBP, NKG7, PRRC2C, HMGB1, TTC1, RPS6, EIF1AY, PLIN2, RPL29, RPL36A, RWDD4, SRBD1, MAPK14, FAM76B, PHF14, SNRPA1, RPL18A, ENO1, PIGT, MNAT1, RPL35A, LSM7, HNRNPH1, TRIM27, WDFY1, MXI1, RPS21, STAT3, NAA16, MICOS13, IFRD1, TRIM5, MAT2B, P2RY14, ODF2L, HUWE1, PPP1R18, GLRX, EMC2, RPL14, SLC35A5, EIF4B, YBX1, EEF1A1, SP100, EIF3K, TNIP1, RBP7, SECTM1, YWHAB, TMEM140, XRCC4, SMDT1, TATDN1, SHISA5, CD274, RPL18, IL7R, DAPP1, RNF149, KLHL9, PSTPIP2, COPG1, HLA-C, UBE2L6, EIF2AK2, DDX60, UBE2N, KTN1, CALM1, SP110, GBP1, WSB1, TIMP2, DOCK8, NUP58, PFDN5, RPLP1, CLINT1, VCAN, LPAR6, RPL37A, METAP2, MRPL13, ERH, ITGB3BP, PRKACB, OAS1, RPS16, RAB8A, RNF20, RETN, MALT1, IRAK3, RSL24D1, SYNE1, DYM, ATF7IP2, PAK1, MEAF6, KIAA0040, CYSLTR1, GPR65, COLGALT1, IFT20, EEF1B2, RPS19, EIF3L, ATP6V1F, RPS11, CD36, RPL37, HLA-E, GADD45GIP1, SMC6, TRIM52, CRCP, ZNF141, STAMBP, GBE1, NAP1L4, DNAJC19, CCDC91, PSME1, MAP7D1, NOP58, NAP1L1, RPL27A, H1-2, CASP4, TMEM60, TNFRSF10C, SLC5A3, BTN3A2, RPL23, RPS5, TAF2, SH2B3, CAMLG, EIF3F, DTX3L, NME2, C1QBP, IFIT2, S100A10, SERTAD3, N4BP2L2, NIP7, RACK1, C12orf57, RPL35, RPH3A, SLC39A10, RPS27A, GIMAP4, NSA2, CYB5R4, SLC9D1, PSME2, SSBP1, RHOT1, CREB1, NDUFA6, NT5C3A, PYROXD1, SUCLG1, RPL26, SNU13, NLRC5, PARP11, IFI44L, VAV1, FKBP3, RPS24, APOL2, ERLIN1, BTF3, BHLHE40, DMAC1, SREK1, RPL31, THUMPD1, ZFAND6, ITGB1, CEP128, EIF5B, ARID4A, RPL5, MED10, OASL, RPL22, ATG3, SNX20, EIF3H, LBH, NT5C2, EIF2AK1, RPL17, ARHGAP5, POLB, RPS25, TBCA, RTP4, ATF3, RPL10A, SLC25A5, TTC19, TRANK1, IFIT3, GBP2, RPL39, FAM107B, PPIA, ZNF117, ELF1, IRF1, RPS4X, RPS27L, EVI2A, HAUS1, RPL23A, DGKD, EIF3A, CXCR2, MYL6, RPL15, TNFSF13B, HECTD1, RIGI, FFAR2, HERC5, RBM3, UBA52, ANP32B, NDUFB2, P2RY13, ERICH1, CCAR1, SLC16A7, PTP4A2, JAML, STAM2, ZNF552, FCGR1A, RPS15, RPS10, DNAJC2, PLAAT4, RGCC, ZNF318, SSR4, GSTP1, RPSA, SEC22B, NBEAL1, SPOCK2, RPS18, RPL7, SLC71A2, SERBP1, RNF14, CASP1, RPL27, TAGAP, GALM, COX6C, RPS20, ZFP36L2, RNF13, RPL13, ITM2B, ZNF226, THAP5, RPS29, MRPL54, PSME4, TMOD2, RPLP0, SEC63, LRRK1, CAPZA1, IFITM3, PEBP1, CEACAM1, CHD1, ALKBH7, LCP2, RRP1B, ATP5ME, UBE2Q2, RPL19, RPS17, AKT2, RPS8, TENT4B, ARL2BP, CCDC66, BAZ2B, ARRDC3, RBCK1, GPM6A, LYZ, EIF4G3, LRG1, PARP9, GK, RPS4Y1, RPL21, RAB13, FAM8A1, TRIB1, RSAD2, RPL30, CREBZF, SVIP, ING2, CDK6, LY6E, PARP14, NACA, TMED8, KPNB1, GIT2, BDP1, PHF11, NDUFS5, UPP1, IDI1, TRIM22, PILRA, ST8SIA4, GAB2, RPS3A, DNTTIP1, XAF1, NUB1, NMI, ATF2, MT-CO2, TLR6, UGCG, STAT2, HCK, COX7C, CBX3, ZNF267, KLRB1, NDUFA1, PRR11, CGRRF1, IFI44, RBX1, LDHA, RPL4, ELMO2, SMIM8, RBM38, RPL8, RNF168, SLC25A36, PABPC1, JAK2, SERPING1, UBL5, CLEC2B, TNFAIP6, CMAS, LARP1B, RPL11, PIP4P1, HNRNPA1, RFXANK, CD52, FKBP5, TPT1, JUND, XPA, HNRNPD, SLC30A1, RPS26, RNASEL, TLK2, IRS2, ZBP1, GPR183, RPS13, CHMP5, TRIM56, KLF4, CYRIB, DNAJC25, TUBGCP2, RPL9, CAPN2, CEP19, ETV7, S100A4, EPSTI1, FGL2, NBN, NUP50, GTF3A, PIM2, TTC3, ZFP36L1, RGS19, TLE3, RPS28, PDE4D, RPL10, ZDHHC13, TMEM126A, RPL36, PPP1R15B, GGNBP2, MRPL24, SAMD9L, BST2, STK3, RIPOR2, CD24, DCAF6, ZNF268, NPM1, APOL1, RPL34, KCNJ15, USP3, RSL1D1, DHRS12, CALCOCO2, SEC11C, GCA, FCGR2A, AP1S2, FAU, TOGARAM1, PIK3AP1, BUD31, PDHA1, RPL24, ZBTB20, COIL, TMEM14C, RPS2, GBP3, TMEM123, ZNF468, SERF2, PLK3, DPYSL2, AHNAK, APOBEC3B, DHRS9, SIGLEC5, BRAP, IRF2BP2, CISD2, HSP90AB1, SMCHD1, RPL6, CYB561, CD63, DDX3Y, YPEL2, ISG15, DRC8, SNX10, ACP1, PSMB7, MXD1, SLTM, ANKRD22, IL10RA, AIM2, TWF1, FAS, TMEM154, ZNF451, TFEC, UTY, TDRD7, TIFA, LDHB, COX4I1, BTN3A1, ANXA1, RPS15A, SAMD9, IL32, CHMP7, TAP1, CDC16, EFHD2, HSPE1, TNFSF10, PTMA, CREB5, MANBA, LSM4, XRN1, UBXN2B, TET2, IFI16, MNDA, CHD6, LEMD3, MX1, TRIM38, COPS3, SRPK1, ABHD3, EMB, NDUFB11, PEX26, RPL12, IL1R2, RPL3, GBP5, POLE3, KMT5A, NUCLEOLIN, PDXDC1, CLEC2D, UBE2W, KHDRBS1, UQCRH, TRAFD1, NUCB2, RPS12, MT-ND6, CUTC, CLEC7A, SP4, SCP2
Column: Table6.xlsx-neutrophils_DESeq2-SS

Genes (497): SMIM12, C9orf72, ZNF562, ITPA, NOP10, TMEM126A, LRCH1, NFKBIA, SYTL2, IL2RB, HELZ2, GLT1D1, MTMR1, CDC5L, DCAF8, CDYL, CCT3, ZNF75A, DYNLT1, ZBTB20, RAD21, CCR7, S100A12, TXN, AKAP17A, CD274, TUBA4A, FAM120A, IFI44L, OTUD1, PGD, OXLD1, PHACTR1, TXNDC15, MPPE1, MTMR3, DOCK4, SP140, CEACAM3, LAPTM4A, MAD2L1BP, MX1, GIMAP1, CUX1, FNTA, ASF1A, EDEM3, RAP1GAP2, MRPL13, RBM34, ARHGEF3, PARP9, DMTF1, PRR14L, RNF113A, RWDD3, LPAR6, OPA1, AGL, NUMA1, ARHGAP25, TRIM25, ATXN7, GIGYF2, RANBP1, STIP1, EIF4G3, ADSS2, TRMT6, SAMD9L, ARPC3, ARV1, XRN1, ELOB, INPP5D, MPHOSPH6, RAE1, DPH3, DRAM1, MTHFS, NOP14, CDC16, ALPL, FAM133B, MPLKIP, LCP1, LRRC25, BCL6, CCDC112, RACK1, SH2D1A, HARS1, GCFC2, SMC3, LSM5, GRK6, ETV7, DTX3L, ZRANB2, CMPK2, NOP56, ARAP2, ADRB2, BAZ1B, SPIDR, LRR1, VAPA, LAP3, XPA, PHF11, PRPF19, MCM3, TMEM184C, GNAI3, PFKL, RAB11A, TAF2, CD3D, COQ10B, TAP1, SNX20, UTY, CX3CR1, RNF213, DDX3Y, RNASEL, SRPRB, ATP5MC1, TCIRG1, PPM1K, SLC7A6OS, ZNF33A, TDRD7, SUCLG2, CREM, RABGEF1, CHTOP, PRF1, HERC5, ISG20, ARFGEF1, NFXL1, RSRP1, MSRB1, LRRC8D, TXNRD1, PPP2R5C, IL1R2, CXCL8, HMGCR, EIF1AY, APOL6, SMCHD1, CHMP5, SLC16A3, TTC1, ISG15, LUC7L3, DIS3, WDR43, ANP32A, CNOT7, RSAD2, NDC80, FYB1, TRIM26, SAMD3, FRG1, DNAJC3, IFI27L2, OAS1, HP1BP3, SEM1, ALDOA, NBPF15, NUP42, GNB4, ATRX, RIGI, CAPZA2, YIPF3, DUSP1, TARS3, GAB3, OGT, LAMP1, ANKRD13C, MAP3K5, PDS5B, ENOX2, FYCO1, UBN2, ROCK2, IFIH1, HEXIM1, RTN4, GIMAP4, PRKAG2, AHCTF1, PARP12, MAT2A, HIPK3, CNBP, DIPK2A, AUP1, GBP1, TNFSF10, UNC93B1, TAB2, ADAT1, MIF, FNBP4, SRSF10, IKZF3, VPS51, ZNF394, NUP58, APOL2, SLFN5, C2orf69, KIAA0232, CEP43, RSF1, PCM1, RNGTT, CARD19, GZMB, PSMA1, MGST1, SPTBN1, NME1, RIMOC1, CNPY3, DOCK11, CDK13, ASAH1, IBTK, TRAT1, DHRS12, MTREX, PUS7L, PDE3B, RPS4Y1, SRSF11, MX2, STAT2, MRPS11, SURF6, RMI1, TTC33, XRN2, MTRR, MTERF2, LMO2, NBPF12, TRIM56, IFNGR1, HERC6, UBE2B, TOR1B, IFIT3, RNF141, C6orf89, SRGN, AP3S1, ING3, CPD, UBE2G2, SLFN12, TBC1D14, NDUFAF4, ANAPC13, PROK2, MID1IP1, DDX59, CIRSR, PISD, CASP1, SRA1, YWHAB, NVL, PRPF40A, ARL4A, EPSTI1, STX4, PADI2, GCN1, IWS1, GOPC, IRF2, TIA1, C11orf58, COX20, CYSTM1, CDC42, PCBP1, BTN2A1, ZNF200, SPG11, NDUFB9, NAA15, DGAT2, CLK2, TAF3, TMEM140, UBA6, TNFAIP6, AMD1, RTP4, FCHO2, TSPO, PPP2CB, MTIF2, PYGL, URI1, C1QBP, RABGGTB, MFSD6, TXNIP, IMPDH1, GHITM, IFI16, PINK1, ZFAND1, SGPL1, TGS1, CD84, UHRF2, ATP5PO, CIMAP1B, CARNMT1, CREBL2, HMGN5, FTH1, PYROXD1, MARCHF8, JCHAIN, SYNCRIP, IL4R, ANAPC5, TXNDC11, DDX60L, DDX17, PTPN4, RERE, PMS1, MIA3, ZNG1B, SP110, ABHD5, DORIP1, CMTM2, ADIPOR1, CEP290, PGK1, FBXW5, HNRNPL, AVL9, C5AR1, IFIT1, STX12, CCT2, IDI1, CCDC30, CEP57, MTF2, OASL, LY9, AIM2, RDH11, ZKSCAN1, FBL, SSX2IP, IFIT2, TRMO, MRPS21, BRWD1, SSB, HMGN3, CRYBG1, CTSW, LYRM4, CMTR1, NXT1, C14orf119, IFI35, TLE4, ABITRAM, GTF3C3, NMD3, RTN3, FFAR2, SCAF11, CHD6, BPI, ZNF333, XAF1, IFI44, SMU1, LGALS2, TPM4, ZC3H14, MRPS9, TNFSF14, TOPORS, CTR9, ANKRD49, ZCCHC2, ZNF780A, CAMP, EXOSC9, MITD1, KPNB1, CMAS, CYRIB, PSMC4, NDUFA12, TTC21B, C1orf21, DNAJC21, OAS2, CEBPB, PNISR, ZFAND2A, S100A9, RPAP3, DDX60, VTA1, NT5C2, LTF, ACP1, OSM, SAMSN1, METTL14, CCR1, YWHAZ, AZI2, DHX30, CLCN3, TTC14, IDE, PSME3IP1, GPATCH11, KCNAB2, PFKFB3, G0S2, EXOSC8, TTL, ADGRG3, PPCS, SAMD9, TP53INP1, GBP3, BRD2, BST2, SENP6, C4orf33, RC3H2, TMEM123, ZBP1, DHRS7, RNPC3, LILRA5, STK17B, GPALPP1, UBE2L3, CD58, RNF130, PARP14, PHF6, EEA1, USP1, CCDC88A, UFD1, GBP4, RARS2, MRM2, ZDHHC20, NQO2, ITM2B, GOLGA4, ELL, CARD8, PHF14, SH3YL1, SLC31A1, BCL2A1, NIPBL, MAPRE1, PRKACB, ETF1, SLC20A1, CGAS, SLFN13, NSRP1, LY6E, TSPAN31
Column: Table6.xlsx-neutrophils_DESeq2-DM

Genes (224): PIM3, KDM3A, CASC3, ICAM3, TET3, SCAF4, CCDC28A, ANAPC15, ZNF75A, MTCH1, H1-5, RTN3, USP36, PRR11, EEF1E1, VAMP5, ARG1, PSTPIP2, PITPNB, DCUN1D1, MMP9, TTN, MAN1B1, STK10, RNF139, CEP135, TANGO2, KDM1A, UFSP2, HBB, CEACAM4, EPC1, CTSW, IDH3G, RSBN1L, APMAP, CORO1C, ACBD6, PIM1, ZNG1B, BAZ2B, FKBP15, EIF1AY, BRAT1, TBC1D10C, FAM13A, PADI4, HECA, ARLN, ARHGAP45, DLGAP4, RCSD1, GPR183, HSPA5, CRISPLD2, PYGL, BLOC1S4, GNL3L, EIF4A2, ATP2B1, CCL4L2, MED15, HMGA1, UBXN2B, JMJD1C, SGK1, TM6SF1, INPP5D, DPH3, RPRD1B, ZNF672, EEF1D, RALBP1, NDUFA6, CIRSR, DNAJC9, TPR, CCND3, AHCYL1, SLCO4C1, GALNT7, RWDD3, PMAIP1, ANXA6, PBX2, PRELID1, S100A12, IL1R2, GYG1, MTARC1, EFR3A, F5, TP53INP1, TM9SF2, CSNK1G1, NDC80, WDFY4, LIN7A, ADIPOR2, IL1B, ACTN1, NEXN, PPP1R12C, MASTL, PSMC6, ANAPC5, CEP85L, CLN5, CTSC, DDX3Y, GNG7, KIAA0040, ALDOA, BCAP29, NT5C, SLC25A28, NEK1, INPP4B, ENTPD4, ABCF1, HK3, TMEM33, ZNF281, PGD, PLOD1, CDKL5, PACSIN2, MAP2K3, HBA2, ATP5MC1, TMEM170B, RASSF4, SPTBN1, ADAM19, ACTB, TLR8, SMS, C2orf68, GTF2A1, GRK2, PADI2, SYNE3, FBL, TRMT6, TSPYL2, HAL, ACAA1, TMEM123, TOB1, OSBPL9, RIPOR2, CREG1, SKI, PRP4K, SPAG9, FFAR2, TPI1, FKBP5, UQCRHL, MADD, DNAJC2, GLE1, CRACR2A, THAP6, SLC8A1, CNOT8, RPS4Y1, RAB11FIP2, NQO2, HIPK2, TKT, GNG2, WDR45, HMGB2, CYP4F3, RAB18, THAP5, SULT1A1, FTL, ACTR2, YIPF1, CSPP1, FRA10AC1, UQCR10, AGTPBP1, GCA, UCHL3, SLC40A1, RALGAPA2, MAP1LC3B, MTMR3, MIDN, MOSPD2, ITFG1, CGGBP1, BID, ZBTB7A, FCGR2B, SMIM20, MPP7, SLC4A1AP, IL18R1, CCNH, RSBN1, HIGD1A, FHIP1B, CEP290, MZT1, MOB4, SYNE1, UTY, PARP4, CD9, VSIR, CFAP45, SMAP2, KPNA6, TBC1D14, EDEM3, PTPN2, PAM, C19orf53, CLEC4E, ZNF318
Column: Table6.xlsx-neutrophils_DESeq2-RA

Genes (310): ALKBH5, TMBIM6, MS4A6A, MAF1, EZR, METTL9, COA8, WDR48, ITGB1, TCP11L2, ARHGAP21, LST1, NLRC5, KLHL36, TTC17, GRN, MPRIP, STK17B, PNPLA8, GAPT, LARP1B, MUS81, PDIA3, LYPLA1, CDC42EP3, ARL1, GPS1, SMIM10L1, ILKAP, MACF1, WHAMM, DPY30, PTPN2, DHX15, RAB11B, BTK, CRBN, CMTR1, ALDOA, SECTM1, TBC1D5, BPGM, SAMSN1, ZBTB20, WBP11, BTF3L4, ERI1, ZNF292, SNAPC1, CREBBP, CEACAM4, MME, HSPA14, CNIH4, MOCS2, NCKAP1L, HSPD1, RNPS1, CMTM2, TAPBP, ADPGK, RWDD3, SLC39A10, ALG2, SEC31A, RC3H2, PSTPIP2, SPTLC2, SFSWAP, C6orf89, KLF10, FBRS, EIF1AY, PEX1, WDFY1, ELF1, ICAM2, MAST4, ZNF24, DTWD1, TRIM13, PSIP1, THAP12, CDC14A, TRAPPC3, ASCC3, CDC37L1, IER3, SULT1B1, RDX, DEFA3, BCLAF1, FAM107B, COXFA4L3, ROCK1, KDELR1, RRP12, GPS2, RANBP1, RSBN1, ALOX5AP, NCOR2, CFAP44, STX17, SBNO2, MED15, ACTG1, AKIRIN1, SERINC3, ATF1, RBSN, TRPV2, PPP6C, DDIT4, DCAF5, COP1, IL7R, LSM14A, RAPGEF1, PBX2, KIAA1143, DNPH1, QTRT2, PGGT1B, TNFAIP3, CST7, ANAPC4, MCEMP1, ZNF518B, LARP4, NAAA, TSPYL2, RCAN3, SDHAF4, CTDNEP1, PSENEN, ZNRD2, PSD4, DDX39B, CDK11B, ACP1, RILPL2, STAP1, TCF7, SUZ12, PLBD1, STYXL1, GCA, TFAM, SLPI, PBDC1, ZNF701, TMEM126B, DEMA1, ARF3, ITPR2, BAG4, NRBF2, C9orf78, SEC22B, CHMP4B, PPM1L, SLFN5, DESI2, PRPF38B, SELENOT, TRIT1, CD274, DNAAF11, HIBADH, LETM2, PHTF1, PNRC1, LTAP1, CD44, RELA, S100A6, MEAF6, HLA-DQA2, FARSB, ZNF354A, ARPP19, PPIL4, NUP214, RBBP4, DDX6, PPM1F, TRAK2, LARP4B, PSME1, CHD4, ETAA1, MALT1, FBL, NFAM1, OTUD6B, ZNF684, IFT88, EHD1, MYADM, NFKBIZ, MRPS35, HNRNPA2B1, NDUFB6, HDIP1, PHF14, REV3L, PRDX5, POR, NFKBIA, SERPINB8, PHKB, JAML, THUMPD1, ZFP36L2, SPECC1, MRPS33, LARP7, CAPZA1, EBPL, CBFB, PIGK, G0S2, PTCD3, SVIP, CAMK4, GTPBP4, POGK, EPC2, BCL2, ISCA1, OSBPL9, ATP9B, DDX27, TWF1, REST, UBE2Q2, CCNK, IRF2, SUDS3, AXIN1, L3MBTL3, CRIPT, PPP6R2, MTRF1, EXOSC10, TBC1D4, EPM2AIP1, CCSER2, DNAJA1, CCT7, FIG4, TMEM126A, PSMD10, TMBIM1, EFR3A, ERCC1, SEC23A, CFAP45, RASA3, MYL6, ZBTB40, ATXN1, UVRAG, SLC25A28, TRIM14, TMBIM4, SLC43A3, TUBB, PRRC2C, NDUFAF4, RBL2, CEP295, NAP1L1, NOP53, MAPK6, ATXN7L3, CCNI, PABPC1, CCR3, LEMD3, PIGT, FERMT3, HIVEP1, ZEB1, USF1, BAZ1B, ASXL1, STX10, S100A4, SLAMF1, NAGA, BLMH, USP16, RPP25L, ERAP2, ZNF91, FERRY3, S100A8, ZFAND3, ARLN, FMR1, RYK, TCERG1, NME6, MBNL1, ABLIM1, TENT4B, GMFG, FAM50A
Column: Table6.xlsx-neutrophils_DESeq2-SSc

Genes (203): ZNF708, C14orf119, SMU1, ZNF613, PPM1B, ADAMTSL4, RETN, HSPA5, NBPF15, PF4, EPSTI1, MRPL50, SLC31A2, TMEM216, PARL, RCSD1, HMGN3, SNAP23, UFM1, ITPK1, CMTM2, EXOSC3, ZMYM6, NINJ2, CXCR1, SCAMP1, SCAP, KLHL24, GOLM2, RAB8A, EVI5, SLC25A46, PPBP, HDAC2, NUDT16, LMO2, ARPP19, NFIL3, IQCE, GADD45B, CCDC7, C1GALT1, ADCY7, TAF1, UNKL, UPF3B, RAB27A, DRG2, AKT2, PIGH, EHBP1L1, PELI1, CCNDBP1, TIMM17A, SHKBP1, WHAMM, IFIT2, NT5DC1, RARS1, MICAL1, POC5, EFL1, INPP5D, NDUFB1, DEFA3, PRR14L, SLTM, SYNE3, ITGA4, C19orf25, TSC22D3, MAPK14, STRN3, CWC27, CPSF7, CSNK2A2, ZNF776, RELA, GBP5, MAFG, HSPA14, CYSTM1, SNX4, SNX10, TMEM126A, UBXN7, LAMTOR4, GGNBP2, EFR3A, IFRD1, ITCH, RBM47, PARP9, FBXW5, MEFV, SPATS2L, MED10, PHAX, MT-ND1, NCKAP1L, RAD21, COMTD1, NAE1, PARVG, KLF4, SLPI, DDX60L, NUDT5, KCNJ3, TXNDC17, GBP4, ZNF277, HAUS4, HLA-B, NAAA, SPDL1, GCC2, RGL2, TUBA1A, NXF1, TMEM123, IFI44L, PRKACA, WARS1, HPSE, SNRPF, TERF2, IRAG1, BORCS7, OCIAD1, ACTR3, S100A11, TCTA, FYTTD1, PLEKHJ1, TTF1, PRDX6, MTIF3, INPP4B, DSC2, BBC3, C1orf56, HIF1A, TUBA1B, PYGL, LY6E, NUP214, ZDHHC12, PTPN1, BICRAL, LYPLA2, ISCA1, XAF1, PTPN2, KATNA1, FAM13B, CFAP36, TMC8, IPO9, CHD3, XRN1, TMEM140, CAVIN2, UBE2E3, CDK5RAP2, KCNJ15, CD74, HYCC1, DDX17, EXOC6B, SH3BP2, IP6K1, EIF2AK2, ACTG1, CD59, LIMD2, GNG10, RNASEH1, POLR1H, SIRPA, LY86, CHD1, SSH1, XPO1, AZI2, MCEMP1, ISG15, NDUFAF2, GPAT4, TAGLN2, GSTO1, CALCOCO2, LMNB1, GPR65, MXD1, TPM1, POMP, TP53INP1, VPS45, ARRDC2, SAR1B, GIMAP4, PIKFYVE
Column: Table6.xlsx-neutrophils_DESeq2-AAV

Genes (474): GADD45GIP1, UTP18, MAP3K11, HSPE1, RPL8, PYCARD, PFDN5, EIF3M, RPL23, S100A6, RSBN1, BCL6, ULK1, ISCA1, SH3BGRL3, S100A10, SP110, EIF3L, C1GALT1C1, COMMD7, ATP5MF, ZC3HAV1, TMED9, RPS17, RNH1, DPM3, NDUFS6, EBNA1BP2, CIAO2A, RPL15, KIF27, NDUFA2, CCDC107, ATP5MK, PTPMT1, UBAP1, RPS18, CD300A, DDX3Y, NUFIP2, MTFR1L, TOMM22, HSD17B10, RBIS, CLC, SRRT, EMC4, OASL, BECN1, RPL32, PKIA, MT-CYB, MGST3, ILKAP, ANXA7, WDR83OS, EIF4EBP1, CD63, TRIR, MRPS16, SMIM12, N4BP1, C1orf122, EEF1D, GFM1, ATP5MGL, VPS29, MRPS11, KTN1, CAT, ERP29, S1PR4, VAMP8, TERF2, LAMTOR5, TMEM126A, NUP54, DDT, RPLP2, HSBP1, MED19, PDE6D, MSH3, HCST, PFDN4, CEBPG, RPL38, GPX4, JCHAIN, FYB1, ABHD18, UQCRH, MRPL54, IFT25, NOP56, GTF3A, RPS13, NFXL1, RPS5, MZT1, UBB, MS4A6A, TMEM243, PSMA1, ANAPC11, HIGD2A, DGUOK, COMMD8, MARCHF8, FCER1A, PTRHD1, RPL18, SPAG7, ACAA2, RNFT1, RABAC1, BORCS7, CST3, NDUFS5, RNASET2, JTB, NDUFS7, RPL12, MXD1, CUTA, XRN1, EIF3J, SLC35B1, UBA52, MCUB, CTR9, PFN1, RPL34, PSMB6, DDX52, LPAR6, EMP3, FCGRT, RPS10, RPL19, MPLKIP, NDUFC2, MILR1, CSF1R, MRPL55, ATP5ME, MYL6, CNOT9, RPS21, NACA, SAMD9, RPS9, HLA-DRB1, SSR4, RPL24, MPHOSPH6, RNF181, YWHAQ, PSENEN, CYBA, UQCRHL, MT-CO3, DNM1L, APRT, MZT2B, ZNF511, FKBP3, HDAC2, RPS27, TRIQK, AIF1, KRAS, TMEM126B, EDRF1, TRANK1, TNFRSF1A, MIDEAS, ACYP2, FTL, APOBEC3A, PUF60, RPS23, MRPS21, SPCS2, RNF213, SELENOW, SIVA1, PI4KA, HLA-DPA1, TMEM258, CNN2, SKP1, PIN4, FAM50A, WNK1, MRPL34, SNRPC, CCDC85B, EBPL, DDOST, GGPS1, COX6A1, RASA2, GPX1, SERF2, POLR2G, WIPF1, COPS3, MRPL52, COA3, SOD1, COMMD9, PRDX3, ARPC5L, REEP5, AP2S1, ID2, RPL27A, LY9, SH3YL1, HINT1, SMCHD1, EIF5A, RAB18, PSMG3, TSPAN13, COX6B1, RPS15, SLC25A5, LIPA, SLC11A1, SUCLG1, NDUFA3, FUNDC2, MRPS6, COPS6, SURF6, SCP2, USP53, CNIH1, RPS19, RPS27A, CXCR1, LGALS1, CHORDC1, SMDT1, PDS5A, SNRNP35, METTL23, SLC31A1, TPI1, PFDN1, SNRPB, ECT2, RPL13A, MKKS, RPS3A, COX5A, ATP5MC2, RPLP0, LSM3, KDM6B, DYNLL1, C1orf162, HS3ST1, CIAO2B, CCDC191, CHRAC1, ZNF445, ATP5MC3, DDX60L, COX20, NXF1, NDUFA6, PSMB3, SUGP2, IFI27L2, MRPL33, NDUFB7, EED, ATP5PO, H1-10, H2AJ, GLOD4, MRPL19, CD3D, CLDND1, CD68, PPP2CA, PHF20, CSTB, PCNX1, RPS28, PBX2, DNAAF11, SH3BGRL, ANXA2, VTA1, ATP5F1E, SNRPD1, RPL31, RMDN1, COX4I1, TMBIM4, CRIP1, COMMD6, NDUFAF8, LST1, CD52, NDUFV2, MT-ND1, RPS4X, PGGT1B, PRDX5, MX2, RNF149, NDUFA11, ADPRM, BOLA3, CRIPT, TIMM8B, SLC25A3, NDUFAF4, RPL21, SEMA4D, RIPOR2, COPS2, LCP2, LYRM4, ITPRIP, MRPL36, CCDC50, NDUFA1, TYROBP, PHPT1, UQCRQ, ACBD6, RASAL3, MRPL11, GATAD1, UQCR11, HEATR5A, CCNYL1, MDH1, PSAP, ANXA1, NGDN, CCL4, LTF, COX5B, CPVL, FYTTD1, ZNF480, ATP5PB, ATP5MG, NSMCE1, LGALS2, RPS4Y1, LSM7, EIF3H, OAZ1, SHTN1, ELOB, ADAM28, NDUFB5, SSB, RPL18A, DNPH1, RPLP1, TMT1A, HTRA2, SAMD3, RPL35, VMA22, LAMP2, DHX30, DAD1, TRIM21, ORM1, COPS9, LSM2, TSPO, SEC11A, RPS14, SEM1, RANBP1, COA5, EEF1B2, GZMB, ACLY, KLHL5, GLO1, CTSC, MT-CO2, FAU, SLC25A37, TAPBP, RPS11, UQCR10, MS4A7, LTB, EIF1AY, MYL12B, RPS16, MT-ND2, NAA38, S100A4, SAT1, TMEM219, SPCS1, JSRP1, DCK, TXN, RPL13, OXLD1, RPS20, ATP5PD, RPL4, NDUFB11, CHCHD10, GLRX3, RPL36AL, RPL30, TMEM11, PRKRIP1, ZFAND2B, NDUFAF2, NDUFB2, BTF3, HLA-DRA, SNRPD2, TSPAN3, SCAMP1, PPA1, ZNF844, UTY, RPL11, SNRPF, RPS8, ATP5F1C, CPT1A, PML, LYAR, TBCB, TRAPPC1, VEZT, BTN2A1, SCYL2, ANAPC7, UBE2G2, KLRF1, UFC1, LY86, FBXL15, SLC39A7, RACK1, PRDX1, RPL7A, PREX1, OCIAD2, PLPBP, COX7A2L, AOAH, ANAPC15, COX7B, RPL36, REX1BD, ADIPOR2, UBR2, TXNL4A, SRSF7, RPL10, RGS10, CD81
Column: Table6.xlsx-neutrophils_DESeq2-IIP

Genes (224): TSC22D3, LYST, DDX3Y, NHERF1, ENC1, MRPL23, YARS1, XRCC5, YWHAQ, TUBA1B, KLRD1, ATP8A1, TMEM165, CGGBP1, IFI27L1, WARS1, ANP32E, GTF2H1, RNF14, RTP4, SPEN, FBXO42, CCNL1, APOBEC3B, FCRL3, PNPLA8, JPT2, PGGHG, RTCB, S100A9, GBP5, HMMR, MCM3AP, NFKBIZ, IL1R2, DPP4, USP9Y, DCP1B, CSE1L, DDX60, SMAP2, HNRNPA2B1, FTH1, EIF1AY, CALR, TIFA, P4HA1, SKIC8, H1-2, SIT1, PAK1, KNSTRN, RUBCNL, CD300A, NCALD, H1-3, CSNK2A1, SCAPER, IL18RAP, PDK3, STMN1, CENPF, YWHAE, BPGM, DIP2A, LRRCC1, RAP2B, CNDP2, HS3ST1, MTNAP1, CSGALNACT1, GNG2, OXNAD1, AAGAB, GZMB, CHP1, IFT46, VTA1, FANCD2, NCKAP1L, POLR2H, SLC40A1, CDKAL1, BRWD1, RFXANK, PSMD2, NABP2, SCARB2, TOR1AIP2, SLC5A3, PARP14, PGRMC2, IFI27, GPBP1L1, BRCA2, ZNF699, MCM9, TOP2A, FCGR1A, NUSAP1, GBP4, TPX2, NUDT9, AKR1B1, H1-4, SHLD2, NMI, HPGD, APOBEC3G, ZNF174, CNTRL, LIMS1, ZFP36L2, GSTK1, PSMB10, ASPM, ABHD13, EID2, H2AC11, H4C3, S100A12, PUDP, XCL2, CCT3, DDX23, HELZ2, SAFB, MCM7, NMRK1, AIM2, CCT5, KLF9, LAP3, MCM8, SECTM1, RFC3, ZFP30, PQBP1, MCM4, SLFN5, PTPN4, APOL2, DCTPP1, DYNLRB1, TYW1, UTY, PTTG1, GCN1, SDF2L1, TMEM140, ACTL6A, CD164, RPS4Y1, SAMD9L, LZTFL1, SPATS2L, TRIM22, AIP, OAS2, PCLAF, FYCO1, MRPL52, EIF2AK2, OAS3, RUFY2, GBP1, PRPS2, GPM6A, DUSP23, STAT1, MRPS31, KIF11, USP46, POLR3K, PSME2, PAGR1, UBA6, CHMP5, CXCL8, PARN, IRF7, WHAMM, TNFSF10, INSIG1, PCNA, ELAPOR1, DEFA3, GBP2, GAR1, HMGN2, MT-CO1, DHRS9, FAM111A, COA3, APOL6, DNAJC15, OSTF1, POLA1, RMDN1, OAS1, SRBD1, DYM, NAA15, PHF12, ITGA4, TRAPPC6B, GAA, SWAP70, SH2D1B, TRIM21, BUB1, ZNF614, ATF7IP, CASP1, VBP1, DHRS4L2, BLTP2, PARP9, CEP20, HSP90AA1, MRPL51, RPSA2, SLC35D1, XRRA1
Column: Table6.xlsx-T_NK_cells_DESeq2-SS

Genes (544): GIMAP1, EPSTI1, VPS13D, RBM26, YJU2B, ZGRF1, BOD1L1, TOP2A, ANKRD22, PRPF39, RPS7, ALDH3A2, HSP90AA1, TPT1, EIF1AY, ORMDL1, RBM28, DDX18, GBP4, BST2, PYHIN1, CCR7, BLTP1, RPL4, RSF1, EIF4G3, CEP63, RUFY3, TRA2A, HLA-C, TNFAIP3, RSAD2, PET100, ANP32E, SCLT1, DDX60L, USP9Y, C5AR1, KIF5B, APOOL, SSBP3, IFIH1, CA5B, DSC2, PDZD8, SLF2, PCSK5, DNAJC13, SPCS3, MYC, RIGI, RPLP2, YPEL5, SCML1, POLR2M, SOCS3, CFAP20, TIA1, BBC3, SBDS, RPRD1B, RNF34, C14orf119, MIS18A, GABPB2, TRAF3IP3, PRDX1, METTL9, RAB29, CTDNEP1, CLCC1, RBM17, GTF2F1, TMEM60, EZH1, TTC39C, HLTF, PATL2, PHF3, CCAR1, ICOS, ASRGL1, IMPACT, C19orf25, SIGLEC10, QPCT, MTIF2, RPL15, IFI35, CAVIN2, COPS5, BCL2A1, KLHDC10, SPATS2L, RIF1, CCDC88A, MINDY3, RCN2, TMEM59, ZNF253, GIMAP7, ACO2, PHF5A, CD48, CHTF8, NDC80, RNF8, KLF10, GALK1, G0S2, CBLL1, CMPK2, DPH3, BTN3A1, RPL18A, DCUN1D5, PBX2, PSME3IP1, RNASEL, VCL, NOL8, B2M, CPAP, MYO9A, GBP1, ETV7, OAS3, RPL6, MARF1, UTP11, FOSB, RPS4Y1, CCM2, TIGD2, RPS3, CEP44, SPOUT1, BCL3, KIDINS220, CWF19L2, SLC12A2, UTY, CAMP, TTN, SP140, SELENOK, ST3GAL1, GIMAP8, DNAJC16, PSME4, NRIP1, MRPS9, AKAP9, MYADM, KMT2C, TRAFD1, PTPN4, ALG13, BEX3, RRP15, PHACTR1, ACYP2, HERC5, SLC39A7, ERGIC2, WBP4, ZMAT3, GIMAP4, SH2D1B, CRIP1, TCEAL8, SLC35B3, LMO7, EIF1, NSD3, KHDRBS1, SGMS1, IL6ST, RPS17, TPM1, MYCBP2, WDFY3, VDAC2, NSUN2, PPP1R21, IFNG, TAOK1, DAB2, PIK3CA, ARHGEF12, RPP40, OSM, LY6E, DDX49, AKIRIN1, MTF2, L3MBTL2, RAP1A, IKBKB, NPAT, RSL1D1, KBTBD7, MAF, MDM4, FGD3, STT3A, SP100, POU2F2, NBR1, KLF6, KRIT1, IFIT5, EXOC6B, RBBP5, TAF1, CD8B, PDK1, TMEM161B, EXOC1, SAMD9, TMEM245, TMEM41B, FBXO25, TLE4, TRIP11, C1orf35, RMDN2, ZNF638, SLFN12, CASP2, EIF5A2, UBR1, CYB561, ZNF737, RPAP3, SRP54, PELI1, BPTF, CEP78, CCND2, TLE1, NFATC3, AAK1, NUCB2, USP47, MCM6, PLP2, TMX3, MX2, CCL3L3, PDPR, KDM5A, ATP13A3, YIPF4, PSMA4, EEA1, LY75, DMAC1, SUCLG1, GOLGA4, SWAP70, RPS6KB1, SCAF11, NUP133, CNOT1, E2F3, MRPS18C, USP24, MTERF3, GBP3, AKR1C3, TMEM184C, MFAP1, ANKRD40, NAT10, RSBN1L, INIP, NFATC2IP, RPL17, ADD3, CLEC2D, DDX60, NOP56, SKAP1, YTHDC1, VPS28, TMEM128, AKAP10, ADGRG1, PPIP5K2, PIGF, LAP3, COMMD1, TUT4, ARHGEF3, MAP7D3, ZNF397, CDC42SE2, RAP2A, CFL2, C12orf75, PKD2, TRIR, ZFP36, CBX3, GTF2H3, SMC4, CDC14A, FCMR, JUN, SH3BGRL3, CFAP298, C19orf12, XAF1, ABHD17B, CD247, TRIM5, DUSP10, TMEM181, EIF3K, PRIM1, DDX3Y, KIAA1143, TRNT1, PRF1, INPP4A, GAR1, GFOD1, GNAI3, SH3YL1, AP3S1, MINDY2, THBS1, CCDC146, RAB12, SLC35E1, PEX3, SAMD9L, TNFSF10, SUMO1, LYAR, DUSP1, U2SURP, JUND, MAU2, POC5, ETFDH, IFI44, ZBED5, FOSL2, LGALS9, KLHL42, GNS, RPL26, PARG, SYTL2, EHMT1, IL32, GNG11, FRA10AC1, ASPM, RBBP6, PGM1, PCLAF, SERBP1, ZMYND8, EVI5, GOLGB1, GIMAP6, UPF3B, PPBP, IK, GTF2B, RPL9, LRIF1, CFH, CWC22, TARS1, APOL6, PUS7L, OAS2, IFIT1, NIPBL, ITPRID2, SESN2, PRPF19, KHDC4, STAT2, COTL1, ABLIM1, OBI1, RBM5, IFIT3, NCALD, WAS, JUNB, LAIR1, DOP1B, NEK9, NAP1L4, ATP5MC1, NEMF, WRN, CD69, RAB8A, CDYL, IFI44L, LUC7L3, GZMK, ZNFX1, SUPT4H1, STAP1, CKS2, AZI2, HEXIM1, CEPT1, ANKRD26, UFC1, MANEA, PPP1R15A, AGL, ISG15, CIP2A, ZNF486, MAT2B, POLR3D, METAP1, MTSS1, CYB5A, UBXN4, EIF2S2, CXCL8, FEN1, TAGLN2, SLFN5, SEMA3C, RPL13, BRD8, NMI, CILK1, PHF14, KLRC1, DCTN6, CYTH4, CXCR4, ATG16L1, OSTM1, TNFAIP6, STK26, EIF4H, MMP25, RPL7A, RPL3, TSTD2, FAM168A, NACA, TNPO3, SATB1, SASS6, ZNF148, MME, CCT6A, OAS1, RNASE6, PARP14, NDUFV3, CDC5L, IFI16, RPL13A, PPP4C, NOM1, SUZ12, RPS4X, CCNB1, HACL1, PIP4K2A, PCM1, GUF1, PAFAH1B1, RAD54L2, BID, RMND1, CYC1, CIRBP, FBXO3, GALNT7, PSENEN, SLAMF7, PPWD1, SERPING1, RASSF4, MX1, TBC1D32, PCNX4, MTMR4, EMC8, TBC1D4, PDS5B, LEF1, SREK1, UBA52, MTIF3, IFIT2, TRMT13, CEP162, CARD6, GPR18, COQ10B, CALCOCO2, FYRD1, CCDC152, ERAP2, MCM3, ITGA6, PROK2, GNG10, FLII, DUSP2, LMO2, LNPEP, RGS1, CD96, FOS, DYNC1I2, SKIC3, ARID2, LARP1, ZKSCAN1, VSIR, FAS, CMC1, RPL27, RPLP1, IL1R2, COG1, RTP4, IRF7, AHSA1, PARP9, RPL14, PABPC1, MRPS18B, SMCHD1, CEP290
Column: Table6.xlsx-T_NK_cells_DESeq2-DM

Paper: PMC11543407 (part 7 of 8)
